Source: Rummagene, which extracts columns of genes from supplementary tables. Genes are given as human symbols even where the study used another organism, and not in the table's order.

Genes (129): ADAMTS4, ADO, AEN, AMOT, ANKH, ARL13B, ATP2B1, BDKRB1, BRAP, CCL7, CCN1, CCN2, CEP170, CHIC2, CHST2, CRISP1, CTDSPL2, DCHS1, DDX21, DLAT, DNAJB4, DUSP1, DUSP5, DUSP6, E2F4, EARS2, EGR1, EGR2, ELP3, EMP1, ENAH, EPSTI1, ERRFI1, FOS, FST, GFPT2, GNL3, GREM1, GTPBP4, H3C11, HAS2, HEPH, HIF1A, HMGA2, HNRNPAB, HS3ST3A1, HSPH1, IER2, IPCEF1, ITGB3, KCNJ16, KIAA1549L, KLF10, KMT2A, LEO1, LIMS1, LMNB2, LRRC59, LRRFIP1, LUC7L, LYRM7, MCL1, MICAL2, MRTO4, MT1H, MT1X, MT2A, MTR, MYC, NACC1, NAIP, NDRG3, NDUFAB1, NECTIN3, NF2, NOP16, NOP58, OSMR, PALM2AKAP2, PAXBP1, PBLD, PFAS, PHLDA2, PLAT, POF1B, POLR1F, PPFIBP1, PTGS2, PUS1, PWWP2A, RAI1, RAPH1, RFFL, RGCC, RGS9, RNF112, RRS1, SASS6, SERPINE1, SGK1, SH2B3, SLC20A1, SLC28A3, SMIM3, SOD2, SP5, SPAG9, SPHK1, SRSF7, STEAP1, SUZ12, SYNJ2, TNFAIP6, TNFRSF12A, TPM1, TRIB2, TRMT44, TUBA1B, TUBB4B, UAP1, UEVLD, UGCG, UHRF1, WDR3, WDR36, WDR43, YWHAG, ZBTB21, ZNF121
Column: 13287_2016_313_MOESM3_ESM.xls-gene_expression-Unnamed_3

Paper: PMC4837546
